Paper: PMC8215362
Gene lists read by software from the paper's tables and supplementary files (Rummagene). Names were converted to human gene symbols, whatever the organism studied; row order is not kept.

Column: fonc-11-670047.nxml--Gene_id
Caption: Univariate Cox regression analysis results identified 39 DEGs ( **Table 2**)  Top 10 genes in univariate Cox analysisBIRC5CHGAELNCCL19LEFTY2IL17BNR3C2NTSVTNCR2
Genes (10): ELN, CCL19, BIRC5, NTS, CR2, NR3C2, CHGA, LEFTY2, IL17B, VTN
